Gene lists read by software from the paper's tables and supplementary files (Rummagene). Names were converted to human gene symbols, whatever the organism studied; row order is not kept.

Genes (5): HPRT1 PPIA SRY ABCB1 ABCG2
Column: 41598_2023_Article_31598.nxml--Gene_name
Caption: from up to 50 mg of frozen placental villi tissue by Trizol (Cat. No. **1**)  Primer sequences used for analysisABCB1ABCG2CYPAHPRTSRY

Paper: PMC10063677
